Gene lists read by software from the paper's tables and supplementary files (Rummagene). Names were converted to human gene symbols, whatever the organism studied; row order is not kept.

Genes (6): MMP10, MMP12, MMP2, MMP7, MMP8, MMP9
Column: fneur-09-01080.nxml--Unnamed_0
Caption: samples with detectable levels of each MMPs was similar in MS and OIND (Table **2**)  Percentage of cerebrospinal fluid samples with detectable levels of MMPsMMP-1MMP-2MMP-3MMP-7MMP-8MMP-9MMP-10MMP-12MMP-13

Paper: PMC6305439
